Paper: PMC8631827
Gene lists read by software from the paper's tables and supplementary files (Rummagene). Names were converted to human gene symbols, whatever the organism studied; row order is not kept.

Column: Table_4.xlsx-Sheet1-Supplementary_Table_4_-_qPCR_primers
Caption: Luna Universal qPCR Master Mix (New England BioLabs) using the primers listed in ( **Supplementary Table 4**)  List of primers used for RT-qPCR validations  Click here for additional data file
Genes (13): CXCL8, G6PD, GCLC, GSR, GSS, IL10, IL6, NADK, NADK2, NOS2, PGD, PGLS, TALDO1

Column: Table_3.xlsx-S3C_-_DGE_Groups_of_TFs-Unnamed_3
Caption: were considered significant and clustered based on differential expression compared to untreated monocytes ( **Supplementary Table 3A**)  Groups of differential gene expression after 1h, 4h, 24h of BDG exposure and gene ontology enrichment analysis of these groups  Click here for additional data file
Genes (396): AHCTF1, AHR, AHRR, ARID1A, ARID3B, ARID5A, ARID5B, ASH1L, ATF3, ATF5, ATF6, ATF7, BMAL2, CEBPA, CEBPB, CEBPD, CLOCK, CREB1, CREB3L2, CREB5, CREBL2, CREM, CTCF, DDIT3, DOT1L, EGR1, EGR2, EGR3, FBXL19, FLI1, FLYWCH1, FOS, FOSB, FOSL1, FOSL2, GATA2, GATAD2A, GATAD2B, GLIS3, GRHL1, GTF2I, GTF2IRD1, GTF3A, GZF1, HBP1, HES1, HES4, HEY1, HHEX, HIC1, HIC2, HIF1A, HINFP, HIVEP1, HIVEP2, HIVEP3, HLX, HMG20B, HMGB2, HMGB3, HMGN3, HOMEZ, IKZF1, IRF2, IRF4, IRF5, IRF7, IRF9, JARID2, JAZF1, JDP2, JRKL, JUN, JUNB, KDM2B, KDM5B, KLF10, KLF11, KLF13, KLF2, KLF3, KLF4, KLF5, KLF6, KLF9, LCORL, MAF, MAFA, MAFB, MAFG, MAFK, MBD3, MBNL2, MBNL3, MEF2C, MEF2D, MEIS1, MGA, MIER1, MITF, MNT, MTF1, MXD1, MXD4, MXI1, MYC, NCOA2, NFATC1, NFE2, NFE2L1, NFE2L2, NFIC, NFIL3, NFKB1, NFKB2, NKX3-1, NR1D2, NR1H2, NR4A1, NR4A2, NR4A3, NRBF2, OLIG1, OLIG2, PA2G4, PARK7, PARP1, PARP12, PAX8, PAXIP1, PBRM1, PCGF6, PCNA, PELI1, PER1, PER2, PFDN1, PGS1, PHB1, PHB2, PHF1, PHTF1, PIAS4, PIKFYVE, PIM1, PINK1, PKHD1L1, PLAGL1, PLAGL2, PLEK, PLSCR1, PLXNA1, PLXNA3, PLXNB2, PLXND1, POLB, POLR1B, POLR2E, POLR3A, POT1, POU2F1, POU2F2, PPARA, PPARG, PPARGC1B, PPRC1, PQBP1, PRDM1, PRDM15, PRDM4, PRDM8, PRDX3, PREB, PREX1, PRKCB, PRKCH, PRMT3, PRNP, PSMA6, PSPC1, PURB, PYCARD, RARA, RB1, RBCK1, RBL2, RC3H1, RCOR1, REL, RELA, RELB, REXO4, RFX5, RIOK2, RIPK2, RLF, RLIM, RNF138, RNF2, RPS6KA5, RREB1, RUNX2, RUNX3, RYBP, S100A12, S100A8, S100A9, SATB1, SCOC, SEMA4A, SERTAD1, SETD6, SETDB2, SFPQ, SGK1, SIGIRR, SIK1, SIRT1, SIRT3, SKI, SKIL, SLC22A4, SMAD3, SMAD7, SMARCA4, SMARCD3, SNAI1, SNAI3, SOX4, SP100, SP140, SPEN, SPHK1, SREBF2, SRF, SSRP1, STAT2, STAT4, STRN, SUB1, SYK, TAB2, TAF1A, TAF4, TAL1, TCF12, TCF3, TDP2, TET2, TFDP2, TFEC, TGFB1, TGIF1, THAP11, THAP2, THAP3, THAP4, THAP7, THRA, TIGD2, TIGD5, TIPARP, TLE3, TLE4, TLR2, TLR4, TNF, TNFSF4, TOP1, TOX4, TP53, TP53BP1, TRADD, TRAF1, TRAF2, TRAF6, TRIB1, TRIB3, TRIM21, TRIM22, TRIM27, TRIM28, TRIM33, TRIM40, TRIT1, TRPS1, TSC2, TSC22D1, TSC22D2, TSC22D3, TSC22D4, TULP4, TUT4, TUT7, U2AF1, UBB, UNKL, VDR, VEGFA, VENTX, VEZF1, WIZ, WNT5A, WRN, ZBED11, ZBTB17, ZBTB18, ZBTB39, ZBTB40, ZBTB43, ZBTB45, ZBTB46, ZBTB7A, ZBTB9, ZC3H12A, ZC3H7B, ZEB1, ZEB2, ZFP36, ZFP36L1, ZFP62, ZFYVE26, ZHX2, ZMAT3, ZMYM1, ZMYM5, ZNF134, ZNF14, ZNF146, ZNF184, ZNF185, ZNF189, ZNF202, ZNF217, ZNF224, ZNF225, ZNF234, ZNF235, ZNF260, ZNF267, ZNF276, ZNF277, ZNF280C, ZNF282, ZNF324B, ZNF326, ZNF331, ZNF335, ZNF337, ZNF33B, ZNF34, ZNF347, ZNF350, ZNF354A, ZNF367, ZNF37A, ZNF394, ZNF398, ZNF410, ZNF430, ZNF45, ZNF469, ZNF473, ZNF503, ZNF506, ZNF511, ZNF516, ZNF526, ZNF548, ZNF549, ZNF559, ZNF567, ZNF57, ZNF574, ZNF584, ZNF585B, ZNF586, ZNF609, ZNF641, ZNF691, ZNF699, ZNF736, ZNF740, ZNF746, ZNF747, ZNF749, ZNF776, ZNF780A, ZNF783, ZNF800, ZNF84, ZNF91, ZNFX1, ZSCAN22, ZSCAN5A, ZZZ3

Column: Table_5.xlsx-S5A_-_TRUUST_Results-Unnamed_1
Caption: database of TF cistromes based on ChIP-chip and ChIP-seq datasets ( Figure 3C and **Supplementary Table 5A**)  TRUUST analysis of differentially expressed genes after 24 hours of BDG exposure in human monocytes  Click here for additional data file
Genes (10): ABL1, HSF1, MYC, NFE2L2, NPM1, PPARA, PPARG, SOX6, SPI1, STAT3

Column: Table_5.xlsx-S5A_-_TRUUST_Results-Unnamed_4
Genes (10): AR, CEBPB, CIITA, HIF1A, IRF2, JUN, NFKB1, RELA, RFX5, SPI1
